Source: Rummagene, which extracts columns of genes from supplementary tables. Genes are given as human symbols even where the study used another organism, and not in the table's order.

Genes (19): AAAS ADAM9 ADAMTS10 CHEK1 COX5A CXCL14 ELL IFT25 LCP1 NIP7 NOB1 PODN SCARB2 SLC2A14 SLC39A13 SMAP2 TLR7 TRAF2 UQCRQ
Column: main.nxml-Table_1-Ensembl_gene_ID

Genes (13): C12orf57 C2 C3 C4A C5 C6 C7 C9 CD1A CD2 CD4 CD6 SLC25A5
Column: mmc4.xlsx-sheet1-Table_S1_Data_quality_assessment; mmc5.xlsx-sheet1-Table_S2_Statistics_of_sequence_alignment_results_of_sequencing_data_with_the_selected_reference_genome

Genes (5): CCL1 CXCL13 FKBP5 HEBP2 TLR7
Column: mmc11.xlsx-Sheet1-Unnamed_1

Paper: PMC11782854
